Paper: PMC4277396
Gene lists read by software from the paper's tables and supplementary files (Rummagene). Names were converted to human gene symbols, whatever the organism studied; row order is not kept.

Column: pone.0115752.s006.xlsx-human-Associated_Gene_Name
Caption: medaka, tilapia and fugu and other species (human, mouse, platypus, chicken, turtle and frog) (**S1 Table**)  Gene names and accessions of reference Hsp40s used in this study. (XLSX)  Click here for additional data file
Genes (44): DNAJB8, DNAJC9, DNAJC7, DNAJC24, DNAJA1, DNAJB7, DNAJB1, DNAJC14, DNAJB6, DNAJC15, DNAJC17, DNAJC25, DNAJB5, DNAJB9, DNAJB12, DNAJC2, DNAJC3, DNAJC30, DNAJA2, DNAJC6, DNAJC4, DNAJC28, DNAJC13, DNAJC5B, DNAJC10, DNAJB13, DNAJC19, DNAJB14, DNAJC11, DNAJA3, GAK, DNAJC18, DNAJA4, DNAJB11, DNAJB2, DNAJC16, DNAJC1, DNAJC12, DNAJC22, DNAJC8, DNAJC5, DNAJC27, DNAJB4, DNAJC5G

Column: pone.0115752.s006.xlsx-chicken-Associated_Gene_Name
Genes (38): DNAJC3, DNAJC11, DNAJC16, DNAJC27, DNAJB13, DNAJB8, DNAJC25, DNAJC8, DNAJB14, DNAJC15, DNAJA3, DNAJC24, DNAJC30, DNAJB6, DNAJC17, DNAJC22, DNAJB9, DNAJC19, DNAJB4, DNAJB12, DNAJC21, DNAJC2, DNAJB5, DNAJC12, DNAJC9, DNAJC14, DNAJC28, DNAJC5, DNAJC7, DNAJC6, DNAJC10, DNAJB11, DNAJA4, DNAJC13, DNAJC1, DNAJC18, DNAJA1, DNAJA2

Column: pone.0115752.s006.xlsx-turtle-Associated_Gene_Name
Genes (28): DNAJB9, DNAJB14, DNAJC27, DNAJB8, DNAJB2, DNAJC11, DNAJC18, DNAJC9, DNAJA1, DNAJC6, DNAJC1, DNAJC15, DNAJC21, DNAJC22, DNAJC2, DNAJB1, DNAJC12, DNAJC19, DNAJB11, DNAJB12, DNAJC3, DNAJC25, DNAJC10, DNAJB4, DNAJC16, DNAJC8, DNAJB6, DNAJC7
